Paper: PMC3755974
Source: Rummagene, which extracts columns of genes from supplementary tables. Genes are given as human symbols even where the study used another organism, and not in the table's order.

Column: pone.0074082.s006.xls-Suppl_Table_1-Supplementary_Table_S1
Caption: of the tested pro-inflammatory networks and their level of expression are presented in Supplementary **Table S1**  Expression levels of selected pro-inflammatory network genes (in Supplementary Figure S2) in the untreated or PZA-treated Mtb-infected mouse lungs.(XLS)  Click here for additional data file
Genes (479): PCSK2, TGFB2, ERAP1, CD300LF, PSMB9, HRK, TRAF2, IFNAR1, BDNF, UCP2, GBP2, TYROBP, NT5E, ABCG1, HEXA, PTPN6, ITGAV, F7, RBPJ, NOS2, JAK1, CYTIP, GLA, TWIST1, BDKRB1, CASP3, B2M, LCN2, GZMM, C3AR1, JAG2, GRIA1, NLRC5, MIF, SPHK1, HP, MCL1, ITGA4, UCN, SMAD2, TPD52L2, PTP4A1, PLA2G4A, AKR1B1, NR1H2, DDIT3, ADRB2, PSME2, XDH, CSF2, SUGT1, PELI3, SF1, MAP4K1, CD4, FAF1, TIRAP, ACP5, SCLY, TJP1, MAPK8, KAT2B, IL17C, HIF1A, PLAU, CDX1, S100A10, MAPK11, BCL2L1, ABCD3, ITGAX, OAS2, KRT19, CCL7, MAPKAPK2, GHRHR, SCNN1G, GRN, PLCG1, TP53, CLEC11A, CIITA, IL1RN, ATF2, PIM1, CCR2, TLR6, DCN, STAT3, EIF4E, TNFAIP2, CTSE, CD86, IRF8, SOD2, SIRT1, PCDH7, GAST, MAPK8IP1, ALPP, TNF, SPN, COL2A1, ABCA1, SERPINB1, PTK2B, TGFBR1, FCGR1A, PLG, VCAM1, LRPAP1, MYOG, HPSE, NFKB2, CCL13, MME, CXCL6, KDR, CREB1, C5AR1, CCR7, SIN3A, LBP, CCL24, PTGER4, HMGB1, HGF, RUNX2, PELI2, SYK, JUN, CD274, PROCR, EIF2AK1, EGR1, S100A4, SMPD1, SCN9A, CFTR, STING1, CFLAR, TLR4, HMGCR, CD6, CXCL10, MAPK1, PANX1, MAP2K1, LYN, NFKBIB, BCL3, IL1A, PIM3, CDK2, IL23A, STAT4, IL17B, SCD, AIF1, GATA2, CXCL3, SRGN, PYCARD, IMMT, GRIP1, IL12B, CXCL11, INHBB, ATF3, MMP10, APOE, FKBP5, THY1, ACOD1, CYLD, CDH22, HAS2, CD74, XYLT1, PSMB8, SERPINB9, UAP1, NFKBIE, MEP1A, RGS10, ARRB2, IRF7, CXCL9, AMBP, PDE4B, PCSK1, UBE2L6, IL33, TNFSF10, GNB1, PDCD1LG2, HEXB, PRKCZ, CYP1A1, SERPINE1, CX3CR1, NR3C1, IRF4, ARF6, CDKN2A, GAD2, CXCR3, ADAMTS5, AGTR1, HMGN2, SP3, SCUBE2, IL18BP, ISG15, CTSS, CCL5, USP18, TAX1BP1, IL18RAP, HTR2B, CREBBP, IDO1, CSF1, MMP8, PTEN, IRAK4, GM2A, CYSLTR1, F3, TIMP1, PILRB, CTSC, ASS1, INPP5D, HLA-DRA, IL10RA, IL27RA, FCGR2B, NOS3, MMP2, IGF1R, CNR2, FOS, CD82, HPGDS, IL6, CYBA, LILRB3, IL2, HMOX1, VEGFA, IL15, IL17A, ESR2, ENPP1, CCL22, TGIF1, KRAS, CSRNP1, IL18, UGDH, CLEC7A, FOSB, UBE2V2, ADAM8, MT1E, S100B, DPP4, IER2, TNFRSF9, CR2, MMP12, TGFB3, SFTPA1, PRTN3, ACO2, NLRP1, CYP7A1, CSF2RB, SPP1, CD40LG, GJA1, REL, ANXA1, SELL, CD69, RPSA, C1R, CASP12, IKBKE, PDE5A, MSR1, BCL2L11, FGB, WNT5A, LPL, CD47, PSTPIP1, CD44, NLRC4, VIM, PTAFR, LILRA5, ADORA2B, BMP7, RCAN1, MX1, TYRO3, MAP3K8, ITGAM, CCN1, CTSB, PAPPA, CTSZ, FGA, SCUBE1, KIF15, TWIST2, PTGS1, IL23R, GCK, PRNP, CD2, AVP, CRY2, CDKN1C, GCH1, DDX5, CD8B, LAMB3, NFKB1, CD40, FCER1G, HLA-B, NLRP3, RSAD2, CCL2, SLC14A2, ELAVL1, SERPINF2, NAMPT, CXCR4, PLD3, RIPK2, F2, CYP3A5, TGM2, MARCKSL1, TNFRSF1B, RARRES2, JAK2, PSEN1, GUSB, ICAM1, EIF2AK2, APCS, LDHA, CCRL2, NCF4, TIE1, UGCG, FASLG, MYC, CDKN1A, TAB1, TBX21, IL15RA, PPP1R14A, CCR8, CD83, ENPP2, TLR9, HSD11B1, IL11, CD8A, TRAFD1, AXL, CD28, PPM1L, TRIM21, SHH, FCGR2A, FGFR3, INHBA, CYBB, CCL28, PTGS2, NR4A2, G6PD, STAT1, CD14, PROC, CASP1, ELN, APOA1, CASP4, GZMA, TGFB1, CCR1, PHB1, ADIPOQ, SFTPD, RELB, PRKCD, SELPLG, PIN1, HK2, SOCS2, ITGB1, PLK4, TF, MMP14, CHI3L1, RB1, CLEC6A, SPI1, IFNG, TNFAIP3, LCP1, BCL2A1, BID, RARB, TLR1, NAIP, IL16, SDC1, RAC2, TLR3, PLA2G7, TBK1, LY96, EDN1, IRF1, IL1B, BMP2, C3, IFIT1B, BIRC3, LAMC2, PPARGC1A, AIM2, FABP5, C5, B3GNT2, CD80, TAP2, MMP13, PSMB10, MMP9, GALNS, CSK, ICOSLG, SLC22A4, TEK, PIK3CG, IL17RA, LTB, NKX6-1, SLC1A2, SLC2A1, IGF1, PLA2G3, CCR6, EPAS1, KNG1, IKBKB, PDGFB, MYD88, LGALS9, KITLG, GSTP1, DAB2, MAP3K3, TLR2, SLAMF1, MAPT, DDIAS, BGN, PARP1

Column: pone.0074082.s006.xls-Suppl_Table_1-Unnamed_6
Genes (547): TLR1, PTK2B, CYLD, BST2, TNFAIP3, SIRT1, KIF22, GBA1, SRSF5, DHX58, PRKCZ, AIF1, CD48, BTK, ISG15, ADGRE1, IL1RN, PIM1, FLT3, MT1E, NCOR2, ITGAM, FOXO3, PTEN, RELB, SHARPIN, RRM2, MAPK11, KLRD1, EPAS1, FCGR1A, CIITA, CLEC6A, PSMB9, MAPK8, UCN2, NOS3, PHB1, LIG1, F7, LILRB3, GINS1, PARP1, IGF1R, COL17A1, CD74, CORO1A, IKBKE, BATF, STAT5B, STAT4, SFTPA1, PDGFA, LBP, GPI, EPHB6, IL17RB, HGF, CASP7, KIF2C, NLK, MMP12, LY86, PYCARD, MCM3, USP18, ZBP1, JAK1, CD53, TBC1D9, TLR6, IL1A, GPNMB, RCAN1, IFIH1, IL23R, TF, B3GNT2, NEK6, PLK4, PCLAF, BMX, HLA-DQA1, PPIA, REL, ADIPOQ, JUN, IL18, CORO1B, TNFRSF18, LCP2, CDKN2A, TNFRSF4, ARRB2, IL27RA, PRKCQ, ITGB4, LYN, PTK2, IKBKB, NPC1, SERPING1, CST3, IRGM, CLU, IL15RA, ATF3, CD200R1, AFP, IL2RA, IL10RA, CXCL9, CD3E, ABCA1, STAT3, CCK, SAMSN1, MMP14, PSME1, WARS1, LAT2, PTGER4, GBP2, APOA1, SERPINE1, CDKN1A, PSMB8, GZMB, SLC7A7, PBK, XRCC6, STIM1, ICOSLG, BAK1, TAB1, NFATC2, MAP2K1, MAD2L1, NR1H2, CTSC, TP53, PRKCD, CHGB, CSF1R, PSMB10, CCL2, CCL5, IL2, RPSA, HCK, TIRAP, ITGB1, IDO1, ARF6, ESR2, CD274, PRKAA1, UCN, IL23A, FOS, IL11, MAPT, PROM1, CCL7, LTB, IL6, CXCL6, MKI67, MAP3K3, CCL13, NT5E, SIRPA, MET, ROBO3, KISS1, MAPKAPK2, CYP1B1, HTR2B, IL12RB2, BIRC5, APCS, NOS2, TNF, NFKB1, ITK, MSR1, IFNAR1, MYC, BCL3, MSLN, C3AR1, GLRX, TRAF2, F3, CCR2, IL12B, LAT, RIPK2, MTPN, ICAM1, CCR7, CENPE, TANK, CASP1, CREBBP, PTAFR, ATM, TWIST1, NAMPT, NLRP3, C3, PIK3CG, EIF2AK2, ITGAV, NR3C1, GRK2, SERPINA1, VCAM1, PTGS2, NFKBIB, CSNK2A2, PLAUR, C1QA, TEC, LGALS3, GPX1, MAPK1, CXCL3, DCN, MALT1, CDK2, RB1, CD83, OXT, IFIT2, CD300LF, FASLG, ELN, NFKB2, HDAC1, TEK, P2RY1, C5, INPP5D, TNFRSF14, ITGB2, IRF9, F2, ADAMTS5, SBNO2, MAP4K1, GP1BA, ARL4C, HSPB8, YES1, CXCR3, TLR2, ADORA2B, RNASE6, MMP10, BUB1B, AMBP, CDKN2C, TBK1, CSF2RB, HMGB1, SUMO2, IRF1, FGA, SOCS2, PLG, NFKBID, UBE2C, PELI2, B2M, IL33, ZC3HAV1, PLCG2, PDE3B, CYTIP, CSF1, P2RY6, MIA2, PROC, IGF2, AVP, TIMP1, HIF1A, FCER1G, AXL, CDK1, NFATC3, IFNAR2, SOD2, CD80, CYBB, IRAG1, NCKAP1L, PRNP, IL1B, NFATC1, CSK, PILRB, SMAD2, OLR1, CREB1, ELP2, BMP7, CD180, IFNG, TNFSF10, SLC22A3, ANXA2, NCF4, HSPA5, FASN, RBL1, IRF5, PSME2, EGR2, LPL, PTPRC, IL18RAP, SLC39A14, CD44, JAK3, TLR3, RBPJ, ENPP2, PTPRJ, TMEM9B, SNX10, S100A10, CFLAR, KDM6B, TGIF1, MMP2, LGMN, ELAVL1, IL17RA, IL9R, CLEC7A, EIF2AK1, PCSK1, GRN, SASH1, FCGR2A, FGB, HAVCR2, PTPN2, TNFRSF1B, BID, VEGFA, TNIP3, SPHK1, SCN9A, CCR1, CTSS, RARRES2, WNT5A, SLC14A2, BMP6, SFTPD, FSCN1, SIGLEC1, BCL2L1, MTTP, RARB, LCAT, MMP8, CTSK, CD300LD, CASP3, ANPEP, PTPN6, CD6, BCL2L11, TAP1, NLRC3, PTGS1, APOH, SPI1, PLEC, CD28, MAP3K8, CD300C, RIPK1, VIM, CD40, MAP3K2, TOP2A, HLA-B, JAK2, GZMK, PRPH, BAD, FOXA2, CD82, CSF3R, FYN, SIRT3, FLI1, MEP1A, FSTL1, CD86, HLA-DRB1, PNPT1, LGALS3BP, KLK3, TRAFD1, IRAK4, CXCR4, SCD, TNFRSF9, BUB1, KITLG, MMP13, CHEK1, PPARGC1A, IRF8, IL18BP, INHBA, SRA1, CD14, HLA-DQB1, HRK, KNG1, MYD88, IFIT1B, STX2, IL15, SELL, MMP9, IGF1, CASP8, CTSB, EIF4E, CCR6, PRTN3, BGN, PLAU, CX3CR1, YWHAE, RARG, FOXP1, HDC, TYROBP, NCF2, MAPK8IP1, ROR1, CCNA2, SELPLG, VAV1, TFEC, TLR9, TFDP1, SPP1, CRY2, MYB, CAPRIN1, UCP2, EGR1, EGR3, HYOU1, GPR132, EZH2, ADAMTS12, CD47, ANXA1, TIMD4, SC5D, CCNB2, PCNA, SEMA4A, THRA, NUCB2, LAX1, MIF, APOE, CTSV, SH3GLB1, KRAS, SYK, HOMER3, ABCG1, HMOX1, KIF11, IL17A, TBXAS1, PDE5A, IL7R, IRF4, SHC1, FOXJ1, CD68, LILRA5, TYRO3, HLA-DMA, SP110, NCOA1, C5AR1, BUB3, AGTR1, SYP, BDNF, FCGR2B, JCHAIN, TAL1, ADRB2, EDN1, TRIM21, LY96, ACP5, CYP1A1, CFH, CLEC4E, TTK, SP3, MCL1, STAT1, LRG1, SGK1, SPC25, ID2, GNA15, STING1, RAB10, NCF1, TLR4, LCN2, KDR, F10, HSD11B1, TGM2, CD40LG, TGFB1, ATF2, PDGFB, ICOS, CD79A, CXCL10, HPSE, CSF2, CYP3A5, NLRC5, FOXA1, HP

Column: pone.0074082.s006.xls-Suppl_Table_1-Unnamed_12
Genes (863): KITLG, CCK, CORO1A, ADAM19, VMP1, FOSB, PIK3CG, ATF3, PTGDR, JUN, MSLN, PAK2, SERPINB9, IDO1, HLA-DRA, ITGAM, MCAM, HAVCR2, CALR, FPR1, IL11, LCAT, TNFRSF18, MMP9, NFKBIE, AQP5, NF2, DDX5, SFTPD, BMPR2, THY1, NLRC3, PTK2, GPR34, IRF7, IDE, PLA2G3, ITGA4, PDK3, B4GALNT1, CUL2, EIF4E, LILRA5, EIF2S1, APOC4, PI4KA, MGMT, MAFF, DDIT3, CLEC6A, CXCL16, HPSE, GM2A, PCBP2, PRKCZ, B4GALT1, INHA, RPS13, BRD4, IL21R, NLRC5, UXT, CDX1, CDK5R1, KLK3, TAP1, MAPK8, SERPINB1, NT5E, PLAUR, BUB1B, NOS2, MCM5, ASAH1, SORBS1, CD74, TAPBP, CTSZ, LDHA, CASP1, TNFAIP8, TNFAIP2, HYOU1, NFATC3, CXCL11, NUCB2, CCR8, NEDD8, AKR1B10, PDYN, IL33, SPP1, VWF, MX1, HLA-E, TNFSF10, FDPS, UCP2, IL10RB, PDE4A, HDAC1, PYCARD, FUT4, PDE4B, NR3C1, SLAMF6, PXMP2, TLR1, IER2, ESR2, PDGFA, CASP7, SLC43A2, CD2, C3, NOS3, NCOR2, IL27RA, APOBEC3B, F2, IRGM, GJA1, LAT2, IL16, FGFR1, OAS1, MAP3K3, LGALS8, TFPI, ERCC1, AFP, ITGAL, VCAM1, SKI, CTSS, P2RY6, NCOA1, DGCR6, SOAT1, SPI1, TNFAIP3, CXCR5, BHLHE41, ERICH2, DHX58, IL15, RUNX2, MAP4K1, LIN54, OGN, CLIC1, CD80, ABCA1, ANXA6, CD48, ADRA2A, ALCAM, PTEN, CREB1, RELB, MAPK1, TNIP1, TGFB3, STAT3, HSD17B7, WTAP, EFR3A, IFIT3, ARRDC3, CD5, IKBKB, BCL2L1, NCF4, DENND4A, IRF9, SRGN, NR6A1, HDC, LAMC2, MSR1, INPP5D, CBS, LAD1, CFH, SIRT1, GNAI3, CTH, TIMP1, KMO, CDKN1A, CXCL13, FYN, COL2A1, NUAK2, GZMM, FSTL1, IGF1, KNG1, LAMP3, ST3GAL6, SMAD2, LGALS3, PROC, RBL2, SPN, TNIP3, SCNN1G, VEGFA, SYK, SERPINA12, EXOSC7, CCL2, PPP1CC, ACADS, HMOX1, CD7, DDIAS, CPAP, FCGR2A, MMP2, B4GALT2, IL17RB, VNN1, EGR2, LRRK2, SHARPIN, NR5A1, PSMB9, TIFA, HLA-B, SCN9A, AMBP, CLEC7A, PRKD1, BBC3, VIPR1, GRIA1, EIF2AK1, CD28, MAPKAP1, CASP6, MTUS1, SFRP1, SYNPO, STAT4, IL1RN, PARP1, RFTN1, PELI2, HK3, IRF1, MCM3, F3, CFB, NFATC1, PSME1, PKN2, APOE, NFS1, TIRAP, HAS2, IFIT1B, PSME2, MMP13, PTPN1, DNASE1L3, CD6, CCND2, RBM7, GAPDH, RAB32, CCL7, HPGDS, NCOA3, BST2, UCN, AKT2, HEXB, PRKDC, PLCG1, NCF1, ALOX5AP, CD40, CXCL10, ATM, DNAJB6, CD34, PSMD2, PLD3, ICAM1, SERPINB8, MMP8, EGR1, SP3, SMPD1, TLR2, EIF2AK3, NEFM, WNT5A, CORO1B, RARRES2, PLEC, GBP2, NFKB2, FLT3LG, CD200R1, PSEN1, PTPN6, TP53, MMP12, CR2, TBP, ITGB6, TP53INP1, IFNGR2, PLG, COLQ, BDNF, USP2, SASH3, HRK, FAF1, CDKN2C, HMGCR, RGS10, TYROBP, ADAM17, PRKCQ, BAD, HSD11B1, RPS18, SMYD5, FCGR3A, TLR4, BDKRB1, GSPT1, WNT1, ASS1, FASLG, TLR6, TIE1, FASN, TRAFD1, ABR, BCKDHB, LGALS3BP, TSPO, TRPM2, PCSK1, GPI, KLRC1, IL12B, TXK, APOC1, HDAC3, IFNG, CCL5, MYLK, OAS2, GPD2, BIRC3, VAV1, TNFRSF1B, CCN1, RAB27A, UGCG, CD4, CASP3, OAS3, FGB, INHBA, PNPLA8, HSPA8, TLR9, CDKN2A, CYBA, TNFSF15, IL2RA, CST7, PML, ST13, DSC3, APOA1, MAPT, CYP7A1, ITK, CUL1, MYOG, NPM3, DPP4, MARCKSL1, PTK2B, BIRC6, PRKCD, GSTT1, SELPLG, CD274, CYTH3, CLEC5A, CTSC, LTB, NAIP, RGS3, SLC22A4, TNFSF13B, FOXE1, B2M, MAP2K1, CRY2, NLRP3, PSMB8, MARCHF1, BTK, RPS6KA3, ARF4, MYC, APCS, CD300C, CYP1B1, ANXA5, IGF1R, BGN, ITGB7, PSMA2, ISG15, BMP2, IL15RA, PTAFR, IL18BP, RRM2, GOSR2, LRRC8C, TBX21, CSF1R, CXCL3, SGK1, SDC2, LYN, CCR6, NFKBIB, TPP2, CLDN11, CREBBP, FTH1, MYD88, MMP17, HMGB1, SLC8A1, STK17B, CX3CR1, LCN2, PBK, NCR1, RIGI, GAST, TRIM32, BCL3, PTGER4, RHOV, PTPN2, POSTN, CXCL9, JAK2, VASH1, CFTR, TWIST2, PIM3, IL7R, PILRB, EXT1, ITGAX, PTPRC, XPO1, HIVEP3, LAX1, GUSB, CTSV, ANXA2, ABCG1, STAT2, MRPS33, B4GALT6, AKR1B1, MAPK11, HCN3, YWHAE, NAMPT, EDNRB, TWIST1, HLA-F, QKI, AP1B1, ADAMTS5, CD47, CD180, RHOQ, KAT2B, ADIPOQ, MAP3K8, AIM2, PIP4K2B, PTGS1, RGS1, CCDC80, HSD3B2, LAIR1, PIN1, CD44, CYTIP, ADORA3, IRF8, CXCR3, CD1D, BRCA1, KYNU, IFIH1, AXL, KLF7, ADAMTS7, AK2, TFAP4, CD8A, CCL13, SLC7A8, HDAC7, CCR2, IL17A, SF1, TF, CARD11, FGA, ERBB4, SRSF5, ARF6, KLRD1, LY96, MALT1, DEPP1, BCL2A1, HP, CASP12, FGR, STAT5B, ELN, TIMD4, IL2, SERPINE1, CSF2, SAMD4A, ADRB1, REL, CXCR4, SCUBE1, IRF4, BMX, XDH, PTGS2, FLT3, AVP, TBK1, IL6, ARRB2, IL12RB2, LPL, ANPEP, TAB1, IRF5, RCAN1, CIITA, FOXC2, SEMA7A, MTPN, MFHAS1, PDIA4, SPHK1, CD83, TRAF2, PDGFB, TRIM21, DUSP14, GSTP1, HEXA, BIRC7, LBP, ICOS, PMPCA, IKBKE, APOH, RGS14, CYP7B1, RIPK2, CERS6, SAMSN1, BID, TP73, PSMB10, SASH1, ITGB1, EIF2AK2, BCL2L11, FOS, PIK3CD, SLA, SLC28A2, IFITM1, SIGLEC1, CASP4, PLA2G4A, SCD, RIPK1, CD8B, ABCD2, TGFB1, C3AR1, AGTR1, MPC1, TNF, ITGB2, PLCG2, ST6GAL1, FABP5, COL1A1, TPD52L2, PIAS1, PCDH7, MAP3K2, CYLD, EZH2, CSK, HSPB2, ZC3HAV1, ADAM10, IL17C, CCL28, IGF2, DLX1, TGIF1, ANXA1, TGM2, DCN, CD300LD, MET, OLR1, FCER1G, ASGR1, SLC2A6, DEK, CXCL6, COTL1, PLAAT3, WNT3A, S100A10, PHB1, THRA, SERPINA1, JAG2, ATF2, TNFRSF9, PLIN2, CLU, GATA2, IFNAR1, IL1A, CYP1A1, CH25H, NAGLU, GRK2, ITGAV, LCP2, TNFRSF8, ADORA2B, EPHB6, CTSB, CD40LG, LGMN, AKAP12, ACACA, CSF1, ZAP70, NFATC4, ELAVL1, NPHS1, CTLA4, NPC1, CDK2, LGALS9, CASP8, NFATC2, NFAM1, FCGR2B, RGS2, NME1, ADRB2, IFNAR2, CFLAR, RPSA, SIRT3, BIRC5, IFI27, TFAP2A, BCL2L2, IRAK4, STEAP4, SLC1A2, CCR1, C1QA, HMGN2, TDRD7, IL18, B3GNT2, NR1H2, ACP5, RACK1, L3MBTL2, SND1, ZFP36L1, SLC27A5, GCH1, SFTPA1, BCL7A, SMPDL3A, RBL1, GPX1, OASL, NINJ1, GP1BA, CHI3L1, NFKB1, CUL4B, ACSL1, MIF, CYBB, SOD2, PDE4D, SCO2, NKX6-1, MAPKAPK2, DAZAP1, EDN1, RGL3, MYL6, DUSP2, STAC, ICOSLG, SLC2A1, HLA-DRB1, LAMB3, FCGR1A, HGF, SVIL, RB1, LTBP2, WNT10B, TAF4B, PTPRJ, STIM1, CCR7, IL17B, TYRO3, MCM7, TANK, GRN, BHLHE40, SHH, KLF5, DAPK1, MCL1, MMP23B, H2AX, RIPK3, DOK2, CLEC4E, MNT, C5, COL16A1, TJP1, PDPN, CLEC4D, IL23A, CD14, PRTN3, IL1B, IL10RA, DBT, IDH2, NCF2, SLC14A2, EPHB2, CLEC11A, RAB10, TGFB2, CNR2, NR4A2, LITAF, PPARGC1A, KPNA3, C5AR1, BAK1, JAK1, LXN, HCK, TFRC, LAT, GRIP1, UBD, CD3E, GFPT2, CD82, PLA2G7, RNF149, PLAU, MMP14, SELL, PDE3B, MT1E, CCL19, ADAM8, CTSD, CIDEC, MTTP, WLS, CD69, TBXAS1, BIK, GDNF, TNFRSF14, COPS5, RANBP9, CSF2RB, BABAM2, LILRB3, CCL22, NKX2-1, VIM, TEK, CHST4, SERPING1, LCK, CD86, KIF20A, ARHGDIB, SIRPA, BMPER, LRG1, TAX1BP1, PAPPA, KDR, BTG1, TLR3, RRM1, TNN, ENPP2, MMP10, HIF1A, TNFRSF4, SLAMF7, STING1, ACOD1, STAT1, SCUBE2, FBXW11, HK2, GHRHR

Column: pone.0074082.s006.xls-Suppl_Table_1-Unnamed_18
Genes (155): TNF, PRTN3, TF, HSPB2, C5, CCL2, GZMK, VIM, GAPDH, SELPLG, BIRC5, BMP7, SERPINB7, TGM2, IRF1, IL1RN, FASLG, NFKB1, AVP, SYK, NOS3, EGR1, HSD11B1, TLR3, CDKN2A, MCM2, ORC2, CXCL10, TRAF2, IFNG, MAPKAPK2, CCL13, SERPINA1, TIMP1, COL1A1, MMP8, PLCG1, HMGB1, HFE, PTK2B, PROC, JAK2, F10, LPL, NR3C1, STAT4, ERBB4, MMP2, ITGAL, MCM3, ADIPOQ, ANXA1, NPHS1, MMP12, MYD88, HGF, NFKBIB, HDC, MIF, PLAUR, PTGS2, CDKN2C, BDKRB1, DRD2, IL17A, IL1A, CASP3, CCL5, IGF1, VEGFA, APOA1, NOS2, VCAM1, MMP9, CD80, TLR4, IL17RA, MAPK11, IL2, ICAM1, PTAFR, IL12B, OLR1, PLG, MMP25, GJA1, LTB, MMP14, ESR2, TYROBP, PCNA, THRA, CXCR4, CBS, TLR2, IKBKB, CD86, CLU, CSF2, CD40LG, IL15, PRNP, IL18, KITLG, TP53, MAPK8, TWIST1, IL6, MCM7, C3, SPN, CCN1, PLAU, STAT3, CD14, UCN2, IL1B, F2, FXYD5, GRK2, MMP13, NFKBIE, KNG1, CCR2, FCGR2A, LY96, CD40, CXCL3, EDN1, JAK1, HSPB8, TNFRSF18, MAP2K1, CSF1, ORC4, BGN, FOS, SPP1, F3, IL33, ITGB1, RGS10, TGFB1, IL2RB, CNR2, PRKCD, CCR1, HMOX1, SFTPD, REL, CDKN1A, BMP6, JUN, MAPK1, STAT1
